Paper: PMC10279743
Gene lists read by software from the paper's tables and supplementary files (Rummagene). Names were converted to human gene symbols, whatever the organism studied; row order is not kept.

Column: 41598_2023_37162_MOESM2_ESM.xlsx-Sheet1-Supplementary_Table_S1_Differentially_expressed_genes_between_the_sepsis_group_and_control_group_in_the_GSE32707_dataset
Caption: ARDS patients and 226 genes were upregulated in ARDS patients (Fig. 1B) (Supplementary Table **S1**)  Supplementary Table S1
Genes (485): TOP2A TEAD4 GZMB TGFBR2 PI3 KCNJ2 CEACAM6 ALOX5AP NINJ1 C1orf162 PILRA S100A12 TYROBP POLD2 C5AR1 ZDHHC18 AHNAK2 LYZ GZMK MRPL24 GZMA JCHAIN PRSS21 COL4A5 GSTP1 RPL23 RNF24 GP9 NQO1 PRC1 GBP5 FH CCDC86 GLIPR2 MBP HAVCR2 RNASE2 ZDHHC19 CST7 HP PSTPIP1 LYN ANKRD22 WAS S100A9 CYFIP2 MYO1F KIAA0513 CAVIN1 WDR18 COL7A1 NFKBIZ RIPOR2 RAB24 MNDA SORL1 PAICS OSCAR ZBP1 CD93 NCKAP1L GLIPR1 NSUN2 CXCL16 MXD1 PPP1R18 SLC15A3 MOCOS SAT1 ARHGAP15 ITGB2 QPCT NR2F6 GAGE12H PARP1 POP5 PRPF19 SASH3 LRG1 SOWAHC FASN PLEKHO2 CA1 TLR5 GPX8 SIRPA NIBAN1 TMEM140 AQP9 CGA NINJ2 BCL6 ITGB7 CBS LCP1 RHPN2 MICAL1 CMC2 HLA-E LAPTM5 KRT18 CD3D CFLAR BPI GAGE7 FADS1 PITX1 ABCA1 LST1 CYBB IFITM1 FERMT3 TARS1 MS4A6A SIGLEC14 LY96 DEF6 PHGDH SYTL1 CD53 CSF3R CCL5 UBE2S MME GOT2 MSLN ICAM3 RPL10A IRF9 ANTXR1 EVI2B TRIP13 HCST IGSF6 CENPN MARCKS HSPA9 COX7B FCER1G HBB GAL CD48 ATP6V1B2 GNAI2 CA9 LAMA5 VNN2 AZU1 UBE2C CEACAM8 TBXAS1 RAC2 TMEM71 RPP40 LPXN VCAN PPM1M FCN1 ADORA2A PECAM1 GINS2 RPF2 IL10RA LILRA2 EEF1A2 EMILIN2 ELANE FCGR3B FOLR1 CSE1L ITM2A HSP90AB1 CLNS1A R3HDM4 HMGCS1 SORD HBQ1 TSPAN32 HLA-DPA1 GAGE2B LEPROT TNFRSF14 PLAC8 LCN2 CRISPLD2 PACSIN3 TSPAN8 RGCC GCA GZMH GIMAP7 SSH2 CD2 CTSS PLAAT4 SPI1 ICAM2 KRT7 TNFSF14 PGLYRP1 RNF130 ECHS1 RNASET2 NPM3 GMFG GBP2 GIMAP4 CMBL ATP5MC1 ISG20 TUBB1 ARHGAP9 TENT5C LSP1 TNFSF13B LMO2 CTSD NDUFAF2 TLR8 MYC HFE VSIR C4BPB RGS18 HBM ARG1 IRF1 FAM89B TNFAIP6 HCK CAMP TUBA1C TNFSF10 LPAR2 HK3 GYPC RBMS1 ADAM19 JUP HLA-F ALX1 TBC1D10C ARPC1B TMEM91 SLC25A37 LILRB3 CA4 DOCK2 SLA MRPL13 NBPF10 CYBC1 HBA2 SIGLEC5 BRIX1 FGD3 SYK IFNGR1 ANPEP ANTXR2 IL17RA IL10RB ALDH7A1 FCGRT PSMG1 NCF1 CMTM2 IL18RAP PPBP OSTF1 GEMIN4 CYTH4 NNMT SGK1 LMNA IRAK3 ABTB1 FSCN1 TUBB3 UTP4 TM4SF1 NDUFS8 MX2 SLC7A5 FGL2 NAXE HLA-C CD74 PADI4 PFAS TNFRSF1B AARS1 SFN FYB1 NUP214 FOLR3 PLEK ASPM RPS21 MRPS21 RRAGD LAT2 SIK1 MAP3K1 PLBD1 CHFR LTB RNASE3 DDIT4 MPP1 CTXN1 P2RY13 VARS1 AURKA CKS1B MAP3K2 LILRA5 ARHGAP4 MMP9 CPS1 NTS MTF1 IL1B MCEMP1 GPSM3 CDC20 BNIP3 CKAP4 TPM2 MZB1 SIGLEC10 CD37 CD14 KRT8 CLEC12A CD320 SH3BGRL3 HLA-B PRDX4 FPR1 LYL1 VAMP5 CORO1A CD247 ZNF467 TCEAL4 GAGE6 NRGN DKC1 CD300A PTPRCAP RETN AVPI1 CTSG TRIM21 TCN1 HCLS1 RTRAF CEACAM3 AIF1 SLC7A7 ITGA2B AIMP2 TFRC NKG7 MS4A3 PTAFR AKNA S100A8 LAS1L PROK2 RPL14 DYSF CMTM6 SCD CCNB2 FGR FBL ALPL POLR2H NPL HACL2 PIP4K2A RNASEH2A CREBRF ADAM8 PYCARD RGL4 ID3 MRPL3 YPEL3 JAML RPL21 MYD88 SLF1 ID1 PARVG CXCR2 NAMPT EBNA1BP2 TMEM154 HBG1 ZFP36 ALOX5 STX11 LILRA3 CHST15 TP53INP1 EI24 PIK3CD SLIRP MPO ORM1 AIM2 ARHGAP30 ARHGDIB HLA-DRB5 ACSL1 HLA-DRA P2RY8 S1PR4 CMTM7 GYPE CD52 AHSP LRRC25 NUSAP1 TMEM97 NFE2 FCGR2A TOMM40 RFLNB KLF2 RPL26 NBPF9 CXCR1 DUSP18 NAGK MMP8 SRGN BOLA3 HBD RASSF2 APBB1IP RHOG MSRB1 NLRP12 ARHGEF6 IMPDH2 BZW2 CFP MRPL36 LTF MRPS30 DEFA4 CLC MYL4 FES RASIP1 SEMA4A KYNU SLC27A2 TESC STXBP2 ITGAM LSM5 SYDE1 ITGAL CTSB C1QBP DPEP2 S100A16 NCF2 SELL ACAP1 FFAR2 VSTM1 NIBAN2 HBG2 AKR1C3 RAB11FIP1 PRDX1 NME1 CKB ASAP1

Column: 41598_2023_37162_MOESM2_ESM.xlsx-Sheet2-Supplementary_Table_S1_Differentially_expressed_genes_between_the_sepsis-induced_ARDS_group_and_control_group_in_the_GSE32707_dataset
Caption: ARDS patients and 226 genes were upregulated in ARDS patients (Fig. 1B) (Supplementary Table **S1**)  Supplementary Table S1
Genes (485): METAP2 CRIP1 RPL15 NLRP12 TMEM140 RPL13A FCER1G ODC1 LCP1 TNIP1 NCF2 TBC1D10C PARP1 RPF2 SCD GIPC1 COX7B SNRPF KRT8 TXNDC17 TMED3 RAN RASAL3 FES TRIP13 LMNA FIG4 ARHGAP30 GAGE6 KRT7 FASN MZB1 RNF10 PPP1R18 C1QBP RASIP1 P2RX1 AHSP FOLR1 CHFR NAE1 RNF24 CD177 ALG8 YWHAQ N4BP2L2 CD52 NDUFAF2 CSF3R SGK1 RPL37A PARVG HBG2 NNMT GAGE7 SPI1 ITGAM LPAR2 PRTN3 CTXN1 PLEKHO2 MRI1 NKG7 IRAK3 S100A9 CTSG NME1 PIK3CD SYDE1 RPL35A TEAD4 NAXE MNDA CPS1 ZNF467 KHDRBS1 RETN RNASE2 RPS3A EEF1E1 VDAC1 MRPL13 RTRAF MIF AHNAK2 DPAGT1 SSBP1 POLD2 ALOX5 MRPL24 LIMCH1 C19orf38 SIRPA FCGR3B RPS28 FGD3 AARS1 BCL6 RPS27 HP RPL11 ECT2 HBM ID1 ISG20 COXFA4 RPS15A AKR1C3 NFE2 AIMP2 LAPTM5 MS4A3 CORO1A ARPC1B NDUFS8 CXCR1 TNFSF14 FBL LRG1 MSLN TPT1 ALOX5AP TMEM147 ALDH7A1 KIAA0513 GYPE HBD PTGES ANTXR1 TOMM40 PGLYRP1 NACA PDCD6 RPS2 SIGLEC5 CKS1B ARHGAP4 P2RY13 FPR1 TMEM91 RPL14 CEACAM8 TMEM97 RPL19 RPL29 CD37 CD14 NBDY GAGE12H RBMS1 SRGN RPL18A ACAP1 RPS17 S1PR4 DYSF RPL27A MSRB1 CISD1 PRDX4 SHKBP1 GAL C1orf162 RPS25 RPL24 CLEC12A HLA-B CD53 RPL23A RPS12 SOD1 HSPA9 MRPS30 SFN HSP90AB1 PSMB5 EI24 ALAS2 TNFSF13B GMFG TLR8 LYL1 MDH2 LSP1 HK3 PRDX1 PIP4K2A BZW1 RHPN2 EIF2S3 FCGRT HNRNPA1 LRCH4 BPI ADORA2A TGFBR2 PDCD5 HBQ1 ARHGAP9 PLBD1 PACSIN3 HBB BHLHE40 PLEK HCK LCN2 ZDHHC19 PGS1 RPS29 TENT5C SELL CSE1L NTS HINT1 GLO1 CA9 LY96 GSDME ROPN1L VNN1 PSMB7 AHNAK COL7A1 SLC27A2 PFAS IMP3 PSMG1 SOWAHC ANPEP GPX8 HBG1 RPL23 WAS EMILIN2 MX2 NIBAN2 HBA2 WDR54 AVPI1 TPM2 BOD1 CEACAM6 YPEL3 ACKR1 C5AR1 CEBPA TUFM EBP RPS4X FSCN1 RPL12 GP9 ORM1 MMP9 SH3BGRL3 RPS18 HLA-C MCEMP1 RPS24 SORD DPEP2 VSTM1 GLIPR2 OSCAR ITGB2 BTF3 RHOG ARHGEF6 ID3 PRAM1 NDUFS4 TOP2A NRGN APBB1IP BOLA3 SKP2 NSUN2 BRIX1 HADH S100A8 NQO1 MYL4 TARS1 HSPA8 MRPL50 COX5A COL4A5 STRAP S100A10 TMEM14B MYO1F IL18RAP RPS15 RPL10A CKB RPL31 POLR2H TYROBP RPP40 SIAH2 ATP5MC1 HMGCS1 ENO1 COX7C HNRNPAB MOCOS PAICS TOMM20 DDIT4 AZU1 BZW2 ECHS1 UQCRHL MYD88 GAGE2B AQP9 DUSP18 PSTPIP1 MRPL45 MMP8 LAMA5 CRISPLD2 FFAR2 MRPS21 COL17A1 MICAL1 GOT2 TBXAS1 RNASE3 AIF1 SLC66A2 CMTM7 ALPL TCN1 UTP4 CCT8 GINS2 RPL22 COMMD4 RPL39 RPL10 SLC25A5 IL17RA PADI4 RPA3 STAT3 BNIP3 CMC2 PTMA TOMM7 RAC2 SRSF2 FADS1 CENPN RPL21 ARL2 EIF3A ALX1 CST7 ASAP1 IMPDH2 SLA MYC MPO ATP5MC2 SORL1 POP5 IMMT NSA2 EIF4A2 S100A16 CYBB JCHAIN ANP32B INPP5D HCLS1 LILRA5 CGA EEF1A2 NR2F6 S100A12 DEFA4 NCF1 SNRPG CCDC86 EIF3E TUBA1C NDUFAB1 CMTM2 CLNS1A CAVIN1 PPA1 PEBP1 MRPL3 LAT2 HCST CKAP4 LILRA2 GPR84 TM4SF1 FCGR2A RPS21 PYCARD LDHB FCN1 MRPL21 EBNA1BP2 RPL26 VMA21 FERMT3 HACL2 CD300A VDAC2 TLR5 RPS23 CYTH4 ARG1 MRPL36 VSIR PRSS21 SEMA4A CFLAR LST1 SMIM24 GBP2 SMIM1 AURKA DIMT1 RGL4 ADGRG3 RPL5 CTSB HSPB1 LDHA ASPM LSM5 TYMP MS4A6A SASH3 DIS3L SAT1 NOP58 PRPF19 RABGGTB RPS27L EEF1G SLIRP CIAO2A JAML CDK2AP1 TNFSF10 PITX1 LILRB3 CEBPE ELANE CA4 GPSM3 KRT18 NIBAN1 DKC1 RBBP7 FH CEACAM1 SLC15A3 RFLNB SAC3D1 JUP TNFAIP6 ANKRD22 LTF KYNU GLIPR1 PLAC8 TCEAL4 C4BPB FGR DNMT1 TSPAN4 ITPR3 CAMP TSPAN8 DOCK2 FKBP5 ARHGDIB PPBP
